Paper: PMC12147223
Gene lists read by software from the paper's tables and supplementary files (Rummagene). Names were converted to human gene symbols, whatever the organism studied; row order is not kept.

Column: main.nxml-Table_1-NO
Genes (9): CD274, CLOCK, DLG4, DSG2, FLOT2, FXYD1, PKP3, SSTR5, STAT3
